Gene lists read by software from the paper's tables and supplementary files (Rummagene). Names were converted to human gene symbols, whatever the organism studied; row order is not kept.

Genes (84): ABL1 ANAPC2 ANAPC4 ATM ATR BAX BCCIP BCL2 BIRC5 BRCA1 BRCA2 CCNB1 CCNB2 CCNC CCND1 CCND2 CCNE1 CCNF CCNG1 CCNG2 CCNH CCNT1 CCNT2 CDC16 CDC20 CDC34 CDK1 CDK2 CDK4 CDK5R1 CDK5RAP1 CDK6 CDK7 CDK8 CDKN1A CDKN1B CDKN2A CDKN2B CDKN3 CHEK1 CHEK2 CKS1B CKS2 CUL1 CUL2 CUL3 DDX11 DIRAS3 DNM2 E2F4 GADD45A GTF2H1 GTSE1 HERC5 HUS1 KNTC1 KPNA2 MAD2L1 MAD2L2 MCM2 MCM3 MCM4 MCM5 MKI67 MNAT1 MRE11 NBN PCNA RAD1 RAD17 RAD51 RAD9A RB1 RBBP8 RBL1 RBL2 RPA3 SERTAD1 SKP2 SUMO1 TFDP1 TFDP2 TP53 UBA1
Column: pone.0083789.s003.docx-0-Symbol
Caption: cells, but it resulted in > 2 fold increase of GADD45α in SKCXCR2 cells (**Table S1**)  Comparative effects of TNF on cell-cycle related genes between SKA and SKCXCR2 cells as determined by PCR array. (DOCX)  Click here for additional data file

Paper: PMC3869803
